Paper: PMC3897479
Gene lists read by software from the paper's tables and supplementary files (Rummagene). Names were converted to human gene symbols, whatever the organism studied; row order is not kept.

Column: v1.xml-Table_1-Gene
Genes (5): ATG16L1, XBP1, NOD2, ORMDL3, IRGM
